Paper: PMC6522910
Source: Rummagene, which extracts columns of genes from supplementary tables. Genes are given as human symbols even where the study used another organism, and not in the table's order.

Column: mmr-19-06-5133.nxml--Genes
Caption: the key modules. All of DEGs in the two modules are shown in the **Table I**  Differentially expressed genes in the MEblue and MEyellow modulesADAMTS5CALCRLDGKGDHRS9ERLIN1FAM105AFAR2GADD45AHMGB2IL18RAPKLHL2LEPROTLRPPRCMAP3K8NAALADL1PECRPROS1RPS6KA5SAMSN1SDPRSIPA1L2SP140SPIBUBE2HURGCPUSP46VNN1
Genes (37): ADGRE3, ANPEP, CA4, CDADC1, COQ2, CPNE5, CYP19A1, EFNB3, EXOSC4, EXOSC5, F8, FOXN2, FZD6, HAS3, HPGD, IDI1, IDNK, IL10, IPO11, JUND, MREG, OGN, PDK2, PIDD1, PLAU, PNMA8A, PPEF1, PSTPIP2, RABGEF1, RCC1, SDHAF3, SERPINB1, SERPING1, SLC25A1, SLC51A, SPON2, STARD10

Column: mmr-19-06-5133.nxml--Genes_1
Genes (27): ADAMTS5, CALCRL, CAVIN2, DGKG, DHRS9, ERLIN1, FAR2, GADD45A, HMGB2, IL18RAP, KLHL2, LEPROT, LRPPRC, MAP3K8, NAALADL1, OTULINL, PECR, PROS1, RPS6KA5, SAMSN1, SIPA1L2, SP140, SPIB, UBE2H, URGCP, USP46, VNN1
